Source: Rummagene, which extracts columns of genes from supplementary tables. Genes are given as human symbols even where the study used another organism, and not in the table's order.

Genes (32): ABCB6 ACSM3 ANKRD6 CHD7 CREB1 CTDSP1 DNAJB4 FAM120C FBXL4 FECH FTH1 FTL GCLM HACD3 JAKMIP3 KCNJ8 LGR4 MAFG NDUFA1 NPTN NQO1 NXPE3 PGAP4 PIR PLS3 PTCH1 SLC7A11 SLCO3A1 SPIRE1 TCF4 TMEM50A ZC3H7A
Column: 41598_2023_37488_MOESM1_ESM.pdf-4-ARPC2
Caption: Exposure ranges were selected based on an extensive literature review as described in Table **S1**  Supplementary Information 1

Genes (56): ABCB6 ACSM3 ALAS1 ANKRD6 ARPC2 ASNS B9D1 BLOC1S2 CHD7 CNIH1 COX7B CREB1 CTDSP1 DNAJB11 DNAJB4 FAM120C FBXL4 FECH FTH1 FTL GCLM GNE HACD3 HS3ST3B1 JAKMIP3 KCNJ8 KIF27 LACTB LGR4 MAFG MANF NDUFA1 NOX4 NPTN NQO1 NXPE3 PAX6 PFN2 PGAP4 PIR PLPP6 PLS3 PTCH1 SLC39A9 SLC7A11 SLCO3A1 SPATS2 SPIRE1 STPG2 TCF4 TMEM184C TMEM50A TUSC3 TXNRD1 ZC3H7A ZNF175
Column: 41598_2023_37488_MOESM3_ESM.xlsx-A_Pb_Global-Unnamed_8
Caption: significant changes in genes responding to Pb (69 genes, adj. p < 0.05, Table **S2**)  Supplementary Information 3

Genes (155): ABCB6 ACTR10 ADGRA3 ANAPC1 ARHGAP11B ARHGEF10 ARHGEF4 ARPC2 ASNS ATAD1 ATAD5 ATP6V1H AVPR1A B9D1 BARD1 BIRC5 BLM BORA C21orf91 CALM2 CCNE2 CDYL CEP135 CEP192 CERS5 CHD1L CIP2A CNIH1 CNIH4 CP CREB1 CTDSP1 CTNNAL1 CXXC4 DBF4 DEPDC1B DGKB DIS3L DNAJB4 DTL E2F3 FAM120C FBXL4 FECH FOXB1 FOXO1 FRRS1L FZD5 GCLM GLRB GPR155 GPRASP2 H1-2 H1-3 H2AC11 H2AC12 H2AC21 H2AC4 H2AC8 H2BC11 H2BC12 H2BC17 H2BC18 H2BC5 H2BC9 H3C10 H3C12 H3C2 H3C4 H3C7 H3C8 H4C1 H4C2 H4C3 H4C5 H4C8 HACD3 HS3ST3B1 IQCK JAKMIP3 KCNJ8 KCTD11 KIF27 KLHL9 LGR4 LIFR LRP1B MCM5 MCM7 ME1 MFAP3 MRPL19 MRPS28 MSANTD3 MTR MYCN MYO1E NEFL NPTN NQO1 NXPE3 PARN PCOLCE2 PEDS1 PGAP4 PIR PLCE1 PLPP6 PLS3 PODN PROM1 RBMS1 REEP1 RRAGB SALL1 SATB2 SEC11C SEMA3C SFRP2 SIRT2 SKP2 SLC25A4 SLC30A4 SLC35A5 SLC35E3 SLCO3A1 SNAPC3 SORL1 SPDL1 SPIRE1 ST8SIA4 SUV39H2 SYNCRIP TCF4 THBS2 TLL2 TMEM107 TMEM184C TMEM232 TMEM50A TPPP3 TSPAN31 TSPAN7 TXNRD1 UCHL1 WWC2 YIPF5 YWHAB ZBED8L ZC3H7A ZNF100 ZNF175 ZNF329 ZNF382 ZNF536
Column: 41598_2023_37488_MOESM3_ESM.xlsx-B_Pb_Non-ASD-Unnamed_8
Caption: significant changes in genes responding to Pb (69 genes, adj. p < 0.05, Table **S2**)  Supplementary Information 3

Genes (159): ABHD4 ADA ADD2 ADI1 AIG1 ALAS1 AMIGO2 ANO10 ANXA7 APOE APOL2 ASPN ATP5MC3 BAMBI BCAP31 BLOC1S2 BLVRB C1orf54 CALR CCDC102B CCND2 CD63 CD83 CLIC1 CLU COLGALT2 COX7B CPT1A CRYL1 CTDSP1 CTSL DEUP1 DIRAS2 DLG3 DNAJB4 EMC7 EPDR1 ETV5 F2RL2 FAM227A FAT4 FAXDC2 FECH FGFRL1 FGGY FST FTH1 FTL FZD6 GCLM GDF15 GREB1L HAX1 HINT1 HMOX1 HS6ST2 HS6ST3 INSYN2A ISLR JAKMIP3 KCNA4 KDELR2 KDELR3 KLHL4 KLKB1 KLRG1 LACTB LGR5 LIFR LIMCH1 LIX1 LTBP1 MAFG MANF MAP1LC3C MCM7 ME1 METTL22 MLEC MSI2 MSN MT-CO1 MT-CYB MTCL3 MYH10 MYL12A MYLK NDUFA1 NDUFS5 NOP10 NQO1 NR6A1 NXPE3 OSMR OSTC PANX2 PARD3B PARD6G PARP14 PAX6 PCDH19 PERP PFN2 PIR PPIB PRDM12 PRDX1 PRMT8 PSAP PTBP2 PTCH1 RABEPK RALGAPA2 RPN1 RPS18 SCUBE3 SEC61A1 SELENOP SEMA3C SERINC5 SERPINH1 SHISA3 SLC39A7 SLC7A11 SLCO3A1 SOD1 SOST SOSTDC1 SPP1 SQSTM1 SRPRB STXBP5L SURF4 SYNM TCN2 TET2 TGIF1 TIMP1 TMED10 TMED9 TMEM14C TMEM179B TMT1A TMTC1 TNFRSF10D TNFRSF1A TOM1L1 TOR1AIP1 TPBG TWIST1 TXN TXNRD1 UFC1 UST WNT7A XYLT1 ZNF536 ZNF561 ZNF691
Column: 41598_2023_37488_MOESM3_ESM.xlsx-C_Pb_ASD-Unnamed_8
Caption: significant changes in genes responding to Pb (69 genes, adj. p < 0.05, Table **S2**)  Supplementary Information 3

Genes (890): ABCC2 ABCC4 ABCC9 ABHD14A ACAT1 ACBD7 ACTR10 ACTR6 ADGRA3 AFF1 AFG2A AKR1C1 AKR1C2 ALG10B ALPL AMMECR1 AMN1 ANAPC1 ANAPC13 ANKMY2 ANLN ANOS1 ANXA2 ANXA7 ARG2 ARHGAP11A ARHGAP11B ARHGEF10 ARHGEF17 ARHGEF39 ARHGEF4 ARMC9 ARMCX1 ARMCX2 ARMCX3 ARPC2 ASAP3 ASF1B ASNS ASPM ATAD1 ATAD2 ATAD5 ATL1 ATP10D ATP5F1E ATP5MK ATP6V0B ATP6V0E1 ATP6V1E1 ATP6V1G1 ATP6V1H ATXN1 AUNIP AURKA AURKB B3GALT1 B3GALT2 BARD1 BAZ1A BEND3 BEND6 BEX2 BID BIRC5 BLCAP BLM BLOC1S2 BLVRB BMPR1B BNIP3 BOC BORA BRCA1 BRCA2 BRIP1 BUB1 BUB1B BZW2 C21orf58 C21orf91 C2CD2 CADM1 CALB2 CALHM5 CALM2 CARD19 CASP3 CAVIN1 CBR1 CCDC134 CCDC138 CCDC18 CCDC88C CCNA2 CCNB1 CCNB2 CCNE2 CCNF CD200 CDC20 CDC25A CDC25C CDC45 CDC6 CDC7 CDCA2 CDCA5 CDCA7 CDCA7L CDCA8 CDH10 CDK1 CDK2 CDK5RAP2 CDKN1A CDKN2B CDT1 CDYL CECR2 CEMIP2 CENPA CENPE CENPF CENPK CENPL CENPN CENPO CENPP CENPU CEP15 CEP152 CEP192 CEP55 CEP72 CEP85 CFAP92 CHAF1A CHAF1B CHD1L CHD7 CHDH CHEK1 CHRNA3 CIP2A CIT CKAP2L CLASP2 CLCN3 CLDN1 CLIC1 CLMN CLN6 CLSPN CNIH1 COA1 COL2A1 COL9A1 COX6A1 COX6C COX7A2 COX7B COXFA4 CPAP CPNE8 CREB1 CSE1L CTDSP1 CTDSPL CTNNAL1 CTPS1 CTSL CTSO CWF19L1 CXXC5 CYB5R1 CYCS DARS2 DBF4 DBF4B DCTN6 DDIAS DDX11 DDX60L DENND11 DEPDC1 DEPDC1B DGKH DHFR DHRS7 DHX9 DIAPH3 DICER1 DIRAS2 DIS3L DLG3 DLGAP5 DNA2 DNAJB4 DNAJB9 DNAJC6 DOC2B DOK5 DSEL DTD1 DTL DTX4 DUSP5 E2F1 E2F2 E2F3 E2F7 ECT2 EDIL3 EID2B EIF4A2 ELL2 EMC3 EMC7 EMILIN3 EML3 EMP2 ENOX1 EPB41L2 EPHA4 EPS15 ERCC6L ERP44 ESCO2 ESPL1 EXO1 EXOSC2 EXTL2 EZH2 FAM111B FANCB FANCD2 FANCI FAT4 FBXL2 FBXL4 FBXO5 FECH FEN1 FGFR2 FHOD1 FHOD3 FIGNL1 FKBP1B FMNL3 FOSL2 FOXB1 FOXM1 FOXO1 FOXRED1 FRRS1L FSTL5 FTH1 FTL FUBP1 FUCA2 FZD5 GABARAPL1 GABARAPL2 GABRB3 GALNT11 GALNT7 GAP43 GAS1 GCLM GDPD1 GDPD5 GFPT2 GHITM GINS1 GINS2 GINS3 GINS4 GJC1 GLB1L2 GLDC GLI1 GLI2 GLI3 GLRB GLRX GNAI1 GNE GNG3 GNPTAB GPC3 GPM6A GPR137C GPR155 GPR85 GPRASP2 GPX7 GREB1 GSTP1 GTF3C1 GTSE1 GYG2 H1-2 H1-3 H1-4 H1-5 H2AC11 H2AC12 H2AC13 H2AC20 H2AC21 H2AC4 H2AC7 H2AC8 H2BC11 H2BC12 H2BC13 H2BC17 H2BC18 H2BC21 H2BC5 H2BC9 H3C10 H3C11 H3C12 H3C2 H3C4 H3C6 H3C7 H3C8 H4C1 H4C2 H4C3 H4C4 H4C5 H4C8 H4C9 HACD3 HARS2 HASPIN HAUS8 HCFC1R1 HEATR1 HECTD2 HELLS HERPUD1 HINT1 HJURP HMCN1 HMGA1 HMGA2 HMGB2 HMGN2 HMMR HMOX1 HNRNPUL1 HPCAL4 HROB HS3ST3B1 HS6ST3 HSD17B12 HSPA12A HSPG2 IAH1 IDNK IGDCC3 IGF2BP1 IGFBP3 IL1RAP ILF3 INA INAVA INCENP INSYN1 IPO11 IQCK IQGAP3 ISCU ITGA6 ITGB3BP JADE1 JAKMIP3 JKAMP KAT7 KCNJ8 KCNMB2 KCNMB4 KCNS3 KCTD11 KGD4 KHNYN KIDINS220 KIF11 KIF13A KIF14 KIF15 KIF18A KIF18B KIF20A KIF20B KIF22 KIF23 KIF24 KIF27 KIF2C KIF4A KIFAP3 KIFC1 KLHDC8A KLHL4 KNL1 KNSTRN KNTC1 KPNA2 LAMA1 LANCL2 LASP1 LATS2 LEPROT LGR4 LIAS LIFR LIG1 LIG3 LIMD1 LIN28A LIN28B LIX1 LMNA LMO2 LNX2 LPAR4 LRP1B LRP6 LRRC1 LRRC4 LRRTM2 LSM1 LTBP1 MAD2L1 MAGED2 MAP1LC3B MAP1LC3C MAP2K6 MAP3K20 MAP6 MAPKAPK3 MBNL3 MCM10 MCM2 MCM3 MCM4 MCM5 MCM6 MCM7 MCM8 MCOLN1 MDN1 ME1 MEGF10 MELK MFAP3 MFSD1 MGST3 MIS18BP1 MKI67 MLLT11 MMS22L MND1 MOB3B MOCS1 MORF4L2 MOV10 MPHOSPH9 MRE11 MRPS28 MSH6 MT-CYB MT-ND1 MT-ND2 MTOR MTR MVP MYBL1 MYBL2 MYCL MYCN MYL12A MYL12B MYLK MYO19 NAP1L3 NAPG NASP NBAS NBPF26 NCAM2 NCAPD2 NCAPG NCAPG2 NCAPH NCOR1 NDC1 NDC80 NDUFA1 NDUFAB1 NECAP1 NEFL NEIL3 NEK2 NEURL1B NFATC3 NFE2L3 NHSL1 NHSL2 NKAIN2 NMRK1 NOP14 NPTN NPTX1 NQO1 NQO2 NR4A1 NR6A1 NRF1 NRSN1 NSG1 NSG2 NUP155 NUP205 NUP210 NUP214 NUP62CL NUSAP1 NXPE3 OMA1 OPRL1 OR51E2 ORC1 OSBPL1A OSBPL3 PALS1 PARN PARPBP PAX3 PBX2 PCDH7 PCDHB5 PCLAF PCM1 PCMT1 PCNT PCOLCE2 PDCD11 PDCD2L PDE3B PDP1 PEDS1 PFAS PFDN4 PFN2 PGAP1 PGAP4 PHF19 PHF8 PHKA2 PIF1 PIGH PIK3C2B PIMREG PIP4P2 PIR PITPNC1 PKN3 PLAT PLB1 PLCE1 PLCH1 PLD3 PLEKHA7 PLEKHG4B PLEKHH1 PLK1 PLK4 PLOD2 PLPP6 PLS3 POC1A POLA1 POLA2 POLB POLD3 POLE POLE2 POLQ PPAN PPP2R1B PRC1 PRDM16 PRDM8 PRDX1 PREX2 PRIM1 PRIM2 PRIMA1 PRKDC PRMT8 PROM1 PROSER3 PRPS2 PRR11 PTCH1 PTPN5 PTPRO PTS PXDN PXYLP1 RAB3IP RAB9B RACGAP1 RAD18 RAD51 RAD51AP1 RAD54L RAVER2 RBL1 RBM18 RBMS1 RCL1 RCOR2 REEP1 RFC2 RFC3 RFC4 RFWD3 RGCC RHBDL3 RIF1 RIOK3 RNASEL RNF14 RNF149 RNF152 RNF168 RNF169 ROBO2 RPRM RPS6KA1 RPUSD4 RRAGB RRM2 RRP1B RSBN1L RTKN2 RTN1 RUFY3 SACK1D SALL4 SART3 SASS6 SATB2 SC5D SCG2 SCG3 SCN9A SCPEP1 SCUBE3 SDHAF1 SDHB SEC11C SEC24D SEMA3C SEMA6D SENP1 SERAC1 SERPINE1 SETD7 SF3B3 SFRP2 SFXN2 SFXN3 SGIP1 SGO1 SGO2 SH3BGRL2 SH3BP1 SH3BP5 SHTN1 SIRT2 SKA1 SKA3 SKP2 SLC16A14 SLC1A1 SLC25A14 SLC25A4 SLC2A12 SLC2A8 SLC30A1 SLC30A4 SLC35A1 SLC35A5 SLC35D2 SLC3A2 SLC4A10 SLC7A11 SLCO5A1 SLF1 SMARCC1 SMC2 SMC4 SMIM18 SMIM29 SMO SMOC1 SMYD4 SNAP25 SNAP91 SNAPC3 SNRPA SNRPN SNX10 SNX4 SNX5 SOCS2 SOD1 SORL1 SOX13 SOX3 SP1 SPAG5 SPC24 SPC25 SPDL1 SPIDR SPIRE1 SPP1 SPRY4 SPRYD7 SQSTM1 SRD5A1 SRSF1 ST3GAL5 ST8SIA4 STARD3NL STIL STK39 STMN2 STRN STX7 STXBP4 SUV39H2 SVBP SVIL SVOP SYDE2 SYNCRIP SYNE2 SYP SYT11 SYT13 TAC1 TACC3 TAFA4 TAOK3 TBC1D10A TBC1D31 TBC1D9 TCEAL7 TCF4 TCF7 TCOF1 TEAD2 TEAD4 TES TEX15 TFAP4 THBS2 TICRR TIMELESS TJP2 TK1 TLL2 TM9SF2 TMA16 TMED8 TMEFF2 TMEM107 TMEM14A TMEM178A TMEM35A TMEM38A TMEM50A TMEM59 TMEM9B TMPO TMSB10 TMSB4X TMUB2 TNFRSF12A TNFRSF19 TNFRSF1A TNS3 TOE1 TOP2A TOX TPST2 TPX2 TRAM1L1 TRIB3 TRIM45 TRIM59 TRIM69 TRIM71 TROAP TSPAN18 TSPAN31 TSPAN7 TSTD2 TTF2 TTK TTLL4 TUNAR TUSC1 TXN TXNDC16 TXNRD1 UBE2C UBE2E2 UCHL1 UGCG UPRT USP1 USP28 USP30 USP44 UTP20 UTRN VANGL1 VEGFA VEPH1 VRK1 VSIG10 VSTM2A VWCE WDHD1 WDR47 WDR62 WRN WSB2 WWC2 WWOX XPR1 XRCC2 XRCC3 YIPF5 YWHAB YWHAZ ZBED8L ZBTB10 ZBTB16 ZBTB24 ZBTB8A ZC3H7A ZCCHC12 ZDHHC13 ZEB2 ZGRF1 ZNF135 ZNF175 ZNF248 ZNF25 ZNF302 ZNF32 ZNF329 ZNF33A ZNF354A ZNF367 ZNF382 ZNF44 ZNF536 ZNF540 ZNF548 ZNF627 ZNF697 ZNF724 ZNF793 ZNF804A ZNF836 ZWINT
Column: 41598_2023_37488_MOESM3_ESM.xlsx-D_Pb_CTRLmale-Unnamed_8
Caption: significant changes in genes responding to Pb (69 genes, adj. p < 0.05, Table **S2**)  Supplementary Information 3

Genes (175): ABCA5 ABCB6 ABCD2 ABTB3 ACKR3 ACSBG1 ADRB2 AFF2 AHNAK AKAP1 ANKRA2 ANKS1B APOH ARRDC3 ASCL1 ATP6V0A1 AVPR1A B9D1 BCAN BGN BMPR1B BTG1 C3 CCDC80 CDH18 CDH6 CERS2 CLCC1 CLSPN COTL1 CP CSMD3 CTDSP1 CYP26B1 DDIT4 DIO2 DIO3 DPY19L2 ECHDC2 EFEMP2 EIF2AK2 ELMO1 ENC1 EPDR1 ERRFI1 FAM181B FECH FGA FGG FGGY FKBP11 FKBP5 FLRT3 FN1 FOS FOSB FUT9 GADD45B GANAB GCLM GFAP GJC1 GLDC GPR39 GREM1 GRIK1 GRM7 HEG1 HSP90AA1 HSP90B1 HSPA5 ID2 IFI44L IRS1 ITIH2 JAKMIP3 JPH2 JUNB KCNJ16 KCNK10 KIF27 KNG1 LAMC1 LIFR LIX1 LMO1 LMO3 LMO4 LPAR4 LRGUK LRRC10B LRRTM4 MANF MAP1A MARVELD1 MCM7 MEIS1 MKRN3 MSN MTHFD1 MTHFD2L MXI1 MXRA5 MYCL NAALAD2 NEBL NPPA NTN1 NUAK1 NXPE3 ORM1 PCOLCE2 PDE1B PDGFB PIR PLPP3 PLPPR4 PMAIP1 PNRC1 PODN POPDC1 PREX2 PRKCD PROC PRR5L PRTG PSMD11 PTBP2 RAB31 RALYL RAMP3 RASD1 RASSF10 RGCC RND1 RRAGD RSRP1 SCHIP1 SEL1L3 SERPINA1 SFRP4 SFT2D2 SH3TC2 SHISAL1 SLC29A1 SLCO3A1 SLITRK6 SMAD6 SMOC1 SNAI1 SNTG1 SOCS2 SPINK5 SRGAP2 SSR1 STIM1 SURF4 SVEP1 SYBU TFE3 TFRC TGFBR3 THBS1 THSD4 TIMP2 TMEM51 TSHZ2 UGP2 VGLL3 VXN WASF2 WLS ZBTB18 ZNF175 ZNF536
Column: 41598_2023_37488_MOESM3_ESM.xlsx-E_Pb_CTRLfemale-Unnamed_8
Caption: significant changes in genes responding to Pb (69 genes, adj. p < 0.05, Table **S2**)  Supplementary Information 3

Genes (1610): A2M AASS ABAT ABCA5 ABCC1 ABCC2 ABCC4 ABCG2 ABHD12 ABHD17B ABHD3 ABHD4 ABLIM1 ACADVL ACKR3 ACSF2 ACTA2 ACTN1 ACVR2B ADA ADAM12 ADAM15 ADAM9 ADAMTS10 ADAMTS16 ADAMTS3 ADAMTS9 ADCYAP1 ADD2 ADGRA2 ADGRL4 ADGRV1 ADI1 ADM ADRM1 AEBP1 AEN AFAP1L2 AFDN AFF1 AFP AGO1 AHDC1 AHR AHRR AIG1 AIP AKNAD1 AKR1B1 ALAS1 ALCAM ALDOA ALKAL2 ALMS1 ALPK2 ALPL AMIGO2 AMPD3 ANGPTL2 ANK2 ANKH ANKHD1 ANKLE2 ANKRD10 ANKRD36 ANKRD36C ANKRD6 ANO4 ANTXR2 ANXA1 ANXA2 ANXA5 ANXA6 ANXA7 AOPEP AP2S1 APAF1 APLF APLP2 APOE APOL2 APOL6 APOLD1 APP AQR ARAP3 ARGLU1 ARHGAP1 ARHGAP10 ARHGAP21 ARHGAP24 ARHGAP31 ARHGEF4 ARHGEF40 ARID3A ARL4A ARMCX2 ARPC2 ARPC5 ARPIN ARRB1 ARSI ASCL1 ASIC1 ASNS ASPM ASPN ASS1 ATAD2B ATF3 ATF5 ATL3 ATOH8 ATP10D ATP11C ATP1A2 ATP5MC3 ATP5ME ATP6AP1 ATP6AP2 ATP6V1F ATXN7 AVPR1A AXL B2M B3GNT5 B3GNT9 BAALC BAG3 BAMBI BAX BAZ2B BBC3 BCAP31 BCAR3 BCAT2 BCHE BCL6 BEND6 BET1L BEX3 BGN BHLHE40 BLCAP BLOC1S2 BLVRB BMAL2 BMP2 BMP3 BMP7 BMPR1B BNC2 BRCA1 BRCA2 BRI3BP BRWD1 BTBD1 BTG1 BTN3A1 BTN3A2 C1QTNF3 C1S C1orf21 C1orf216 C1orf54 C21orf91 C2CD5 CA11 CA14 CA2 CA8 CACNA1C CACNA2D1 CADPS2 CALCRL CALD1 CALHM2 CALR CALU CAMK2B CAMKV CANX CAP2 CARD10 CASP3 CASP8 CAV1 CAVIN1 CAVIN2 CBFA2T2 CBFB CBLB CBR1 CBX6 CCDC102B CCDC14 CCDC3 CCDC80 CCL2 CCN2 CCND1 CCND2 CCNG1 CD164 CD24 CD59 CD63 CD81 CD83 CDC42EP1 CDCA7L CDH11 CDH19 CDH2 CDH4 CDH6 CDH8 CDKN1A CDON CEACAM21 CEBPZOS CELSR2 CENPE CENPF CENPU CEP152 CEP170 CEP41 CEP63 CEP68 CEP83 CEP95 CFAP44 CFAP92 CFTR CGNL1 CHCHD2 CHD1 CHD7 CHMP2B CHN1 CHPF CHRNB4 CHST3 CHST9 CHSY1 CHSY3 CIBAR1 CKAP4 CLGN CLIC1 CLIP1 CLMP CLN5 CLU CLVS2 CMBL CMTM6 CNN2 CNTN2 CNTNAP2 CNTNAP3 COBLL1 COG2 COL16A1 COL18A1 COL1A1 COL1A2 COL24A1 COL26A1 COL27A1 COL3A1 COL4A1 COL4A2 COL4A6 COL5A1 COL5A2 COL6A2 COL6A3 COLEC12 COLGALT1 COLGALT2 COPS7A COQ8A COTL1 COX7B CPAP CPE CPEB2 CPNE2 CPNE8 CPQ CPS1 CPSF6 CPT1A CRABP1 CRABP2 CRB1 CRBN CREG1 CRELD1 CRISPLD1 CROT CRTAP CRYBG3 CRYL1 CSF1 CSGALNACT1 CSMD3 CSRP1 CSRP2 CTBP2 CTDSP1 CTNNAL1 CTPS2 CTSB CTSD CTSL CTSO CUEDC1 CUL7 CUX2 CXXC4 CXXC5 CYBRD1 CYP27C1 CYP4V2 CYRIA CYTL1 DAB1 DAB2 DACH1 DCLK1 DCN DCUN1D4 DDOST DDR2 DDX11 DDX60 DEGS1 DENND11 DENND2A DENND2B DES DEUP1 DGKD DHRS3 DHX9 DICER1 DIPK2A DIRAS2 DIXDC1 DLG3 DLK1 DNAJB11 DNAJB4 DNAJB9 DNAJC3 DNAJC6 DNMT3B DOC2B DOCK11 DPP7 DRAM1 DSC2 DTNA DTX4 DUSP10 DUSP16 DUSP4 DUSP6 DYSF EBF1 EBF2 EBF3 ECE1 EDA2R EDIL3 EDNRA EDNRB EEA1 EEF1A2 EFEMP1 EFNA1 EFNB2 EGF EGFLAM EHD4 EIF1 EIF2AK2 EIF5 ELAPOR2 ELAVL4 ELF1 ELF4 ELFN1 ELK1 ELK3 ELL2 ELP2 EMC10 EMC7 EMILIN1 EMP1 EMP3 EN2 ENC1 ENDOD1 ENOSF1 ENPP2 EPB41 EPB41L3 EPB41L4A EPB41L5 EPCIP EPDR1 EPHA2 EPHA3 EPHA4 EPHB4 EPS8 ERAP2 ERBB3 ERLEC1 ERRFI1 ETS1 ETV4 ETV5 EVA1B EXTL2 EYA4 EZH2 F11R F2RL2 FABP3 FAH FAM107B FAM114A1 FAM162A FAM227A FAM89A FAS FAT3 FAT4 FAXDC2 FBLIM1 FBLN2 FBN1 FBXO25 FCGRT FECH FER FERMT2 FGD3 FGD4 FGF12 FGF13 FGFBP3 FGFR1 FGFR2 FGFRL1 FGGY FHAD1 FHDC1 FHL2 FIBIN FJX1 FKBP10 FKBP14 FLNC FLRT2 FLRT3 FMN2 FMNL2 FN1 FNDC3B FNDC4 FNDC5 FOLH1 FOSL1 FOSL2 FOXK1 FOXL2NB FOXN2 FREM1 FRMD5 FRMD6 FRRS1L FRZB FSD1L FSIP2 FST FSTL1 FSTL5 FTH1 FTL FUBP1 FURIN FUT9 FZD1 FZD6 G6PD GABARAPL1 GALNT10 GALNT16 GALNT5 GALNT7 GAS2L3 GAS6 GASK1B GBA1 GCLC GCLM GDF10 GDF11 GDF15 GDF7 GFPT1 GFPT2 GFRA1 GJA1 GLB1 GLCCI1 GLDC GLIPR1 GLUL GNA14 GNB4 GNG11 GNG12 GNPTAB GNS GOLGA3 GOPC GPC4 GPC6 GPD2 GPER1 GPHN GPNMB GPR155 GPR157 GPR176 GPR37 GPR63 GPRASP2 GPRC5B GPRIN3 GPX3 GPX7 GPX8 GRAMD2B GRB10 GRB14 GREB1L GREM1 GREM2 GRK3 GRN GSDME GSN GSR GSTM3 GSTO1 GSTP1 GTF2I GUF1 GUSB GXYLT2 GYPC H1-2 H1-3 H1-5 H2AC11 H2AC13 H2AC4 H2AC8 H2AZ2 H2BC11 H2BC13 H2BC14 H2BC17 H2BC18 H2BC3 H2BC9 H3C10 H3C11 H3C12 H3C2 H3C3 H3C4 H3C8 H4C1 H4C2 H4C3 H4C4 H4C5 H4C8 HACD3 HAPLN1 HAX1 HCN1 HDAC9 HEATR1 HELLS HEPH HERC3 HES5 HEXB HEY1 HFM1 HHIP HINT1 HLA-A HLA-B HLA-C HLA-DPB1 HLA-E HMGA2 HMGB3 HNRNPDL HNRNPH1 HOMER1 HS2ST1 HS3ST3B1 HS6ST2 HS6ST3 HSD17B14 HSP90B1 HSPA4L HSPA5 HSPB1 HUNK HYOU1 IAH1 ICA1 ICAM1 ICE2 ID3 ID4 IFI16 IFI44L IFIT1 IFIT2 IFITM1 IFITM2 IFITM3 IFT27 IGDCC3 IGF2 IGF2BP3 IGFBP2 IGFBP3 IGFBP7 IGFN1 IGSF3 IGSF9 IKBIP IKBKE IKZF1 IL10RB IL13RA1 IL17RC IL1R1 IL6ST ILDR2 ILF3 INKA1 INKA2 INSR INSYN2A IPO5 IPO9 IRAG1 IRF1 IRF2BPL IRX2 IRX3 ISLR ISLR2 ISOC2 ISYNA1 ITGA1 ITGA11 ITGA3 ITGA4 ITGA5 ITGA6 ITGA8 ITGA9 ITGB5 ITM2B ITM2C ITPR3 ITPRID2 ITPRIPL1 ITPRIPL2 JADE2 JAG1 JAKMIP3 JAM3 JMY JUND KALRN KANK2 KAT6A KAT6B KAT7 KBTBD8 KCNA4 KCNH8 KCNJ2 KCNK10 KCTD12 KCTD3 KDELR2 KDELR3 KDM1A KDM7A KDR KEAP1 KIAA0408 KIAA1671 KIAA1755 KIF15 KIF18A KIF1C KIF21A KIF23 KIF24 KIF27 KIFC3 KIRREL1 KITLG KLC1 KLF10 KLF3 KLHDC8A KLHL13 KLHL35 KLHL36 KLHL4 KLKB1 KLRG1 KNL1 KNTC1 KPNA1 LACTB LAMB1 LAMB2 LAMC1 LAMC3 LAMP1 LAMP2 LAPTM4A LASP1 LBR LDLRAD4 LGALS3BP LGALS8 LGR4 LGR5 LIF LIFR LIG3 LIMA1 LIMCH1 LIPA LIX1 LLPH LMF2 LMNA LMNTD2 LMO3 LNX2 LOXL2 LPL LPP LRATD2 LRGUK LRP10 LRP1B LRP4 LRP6 LRRN2 LTBP1 LTBP2 LUM LYN LYPD1 LYPD6 MACIR MACROH2A1 MAF MAFG MAGED2 MAGEH1 MAGI3 MAGT1 MAL MALT1 MAMDC2 MAML3 MANF MAP1A MAP1LC3B MAP1LC3C MAP2K1 MAP2K5 MAP2K6 MAP3K6 MAP7D1 MAPK12 MARK1 MARK4 MARVELD1 MATCAP2 MATN2 MATR3 MBNL3 MBP MCC MCHR1 MCM2 MCM3 MCM5 MCM6 MCM7 MDFI MDGA1 MDM2 ME1 MECOM MEGF10 MEIS1 MEIS2 MELTF MEOX1 MEST METRNL MFAP3L MFGE8 MFSD2A MGAT1 MGAT4B MIB1 MICA MICALL1 MICB MID1 MIF MIMS2 MLEC MLF2 MLLT10 MLLT3 MMP14 MMP2 MOB3B MORF4L2 MPDZ MPP7 MRC2 MRPL52 MSI2 MSN MT-ATP6 MT-ATP8 MT-CO1 MT-CO2 MT-CYB MT-ND1 MT-ND2 MT-ND4 MT-ND4L MT-ND5 MTCL3 MTF2 MTHFD2 MTMR11 MTSS2 MTTP MVP MXI1 MYADM MYBL1 MYC MYCL MYDGF MYH9 MYL12A MYL12B MYL6 MYLIP MYLK MYO16 MYO1C MYO7A MYOF MYT1L N4BP3 NAA16 NACC1 NACC2 NADK NAV2 NBAS NBPF1 NCBP1 NCOR2 NCR3LG1 NDFIP1 NDNF NDST3 NDUFA1 NDUFB7 NDUFS5 NECTIN1 NECTIN2 NEFL NELL2 NEU1 NEURL1B NEUROD1 NEUROD4 NEUROG1 NFATC4 NFE2L1 NFE2L2 NFIX NHLH1 NHLH2 NHLRC3 NIBAN2 NID2 NIN NINL NKAIN3 NKD1 NKX6-1 NLGN1 NOTCH2 NOX4 NPC2 NPPC NPTN NPTX1 NPTX2 NPY NQO1 NQO2 NR2F2 NR3C1 NR6A1 NRK NRP2 NSD2 NSG2 NT5E NTN1 NTNG2 NTRK2 NUBPL NUCB1 NUDT11 NUP160 NUP205 NUTF2 NXPE3 NYNRIN OAF OAT OGFRL1 OLFM1 OLFM3 OLFML2A OLFML3 OPRD1 OPTN OSGIN1 OSMR OST4 OSTC OSTM1 OVCH1 OXNAD1 P2RX6 P3H2 P3H3 P4HA1 P4HB PAG1 PAK3 PALLD PAMR1 PANX2 PAPPA PAPSS2 PARD3B PARD6B PARD6G PARP14 PARP8 PARVA PASK PATJ PAX3 PAX6 PAX7 PAXBP1 PAXIP1 PBX3 PBXIP1 PCBP4 PCDH11X PCDH11Y PCDH19 PCDH7 PCDHAC1 PCDHB5 PCGF5 PCM1 PCNT PCYT1B PDE10A PDE1A PDE1B PDE2A PDE3A PDE3B PDE7A PDGFA PDGFB PDGFC PDGFD PDGFRB PDIA3 PDIA4 PDIA6 PDLIM3 PDLIM7 PDP2 PDZD2 PDZRN3 PEA15 PEG10 PELI2 PELO PFKP PFN1 PFN2 PGAP4 PGGHG PGPEP1 PHF3 PHLDA1 PHPT1 PHYHIPL PI15 PIEZO1 PIK3C2B PIP5K1B PIPOX PIR PKDCC PKM PLAT PLAU PLB1 PLBD1 PLCE1 PLCH1 PLD1 PLD3 PLD5 PLEKHA4 PLEKHH1 PLIN2 PLIN3 PLK2 PLOD1 PLOD2 PLOD3 PLP1 PLPP3 PLS3 PLSCR1 PLXNB2 PLXND1 PMP22 PNISR PNMA2 POFUT1 POGLUT3 POLA1 POLE POLH PON2 POSTN POU3F2 POU5F2 PPARGC1B PPDPF PPIB PPIC PPM1A PPM1E PPM1F PPM1H PPP1CB PPP1R16B PPP1R3B PPP1R9A PPP1R9B PPP2R1B PRDM12 PRDM5 PRDM8 PRDX1 PRDX4 PRDX5 PREX1 PREX2 PRICKLE1 PRIMA1 PRKCD PRKDC PRKG1 PRMT2 PRMT8 PRNP PROM1 PROX1 PRSS23 PRSS35 PSAP PSD3 PSMB4 PSMG4 PTBP2 PTCH1 PTCHD4 PTGFRN PTGR1 PTMS PTN PTPN21 PTPRK PTPRM PTPRU PXDC1 PXMP4 PYGM QPRT RAB13 RAB27B RAB32 RAB34 RABEPK RAI14 RALGAPA2 RAPGEF1 RAPGEF3 RARG RASA1 RASD1 RASSF3 RBM26 RBM8A RBMS1 RBMS3 RCAN1 RELA REPIN1 RFTN1 RGCC RGL1 RGMA RGS3 RGS5 RHBDL3 RHOC RHOF RHOJ RING1 RIPK1 RIPPLY3 RIT1 RNF152 RNF175 RNH1 RNPC3 ROBO2 ROBO3 ROMO1 ROR2 RORB RPL36A RPN1 RPRM RPS18 RPS27L RPS6KA4 RRBP1 RRM2B RSBN1 RTKN RTTN S100A10 S100A11 S100B S1PR1 S1PR3 SACS SALL1 SALL4 SAMD14 SAMD9 SARAF SATB1 SATB2 SCAMP1 SCAMP4 SCARB1 SCARB2 SCN1A SCN9A SCPEP1 SCUBE1 SCUBE2 SCUBE3 SDC1 SDC2 SDCBP SEC11C SEC23A SEC24D SEC31A SEC61A1 SECISBP2 SEL1L3 SELENOP SELENOS SEMA3A SEMA3C SEMA3E SENP7 SERGEF SERINC5 SERPINB6 SERPINE1 SERPINH1 SESN1 SESN2 SESN3 SETBP1 SETD7 SFPQ SFRP1 SFRP2 SFRP4 SFXN2 SFXN5 SGSH SH2B3 SH3BP4 SH3BP5 SH3RF3 SHC1 SHC3 SHFL SHISA2 SHISA3 SHISA5 SHPRH SIAE SIPA1L1 SIX1 SIX4 SKIDA1 SLC11A2 SLC12A2 SLC16A14 SLC16A4 SLC17A5 SLC18B1 SLC20A2 SLC23A2 SLC26A11 SLC2A3 SLC2A4RG SLC30A1 SLC30A4 SLC35A2 SLC35F3 SLC39A7 SLC3A2 SLC43A3 SLC44A1 SLC48A1 SLC52A2 SLC6A3 SLC7A11 SLC7A2 SLC7A3 SLC7A5 SLC7A8 SLC8A3 SLCO1A2 SLCO3A1 SLIT3 SMARCA5 SMARCD3 SMARCE1 SMOC1 SMPD1 SMTN SNAI2 SNCAIP SNTB1 SNX3 SOCS2 SOD1 SOST SOSTDC1 SOX11 SOX13 SOX3 SOX5 SP4 SPARC SPARCL1 SPATA13 SPATA18 SPECC1 SPIRE1 SPON1 SPP1 SPRY1 SPRY4 SQSTM1 SREK1 SRGAP3 SRPRB SRPX SRPX2 SRRM4 SRSF2 SSR3 SSTR2 SSX2IP ST18 ST3GAL6 ST6GALNAC3 ST7 ST8SIA4 STAT3 STAT6 STC1 STC2 STIM1 STING1 STK17B STK33 STK39 STOM STOML3 STOX2 STRA6 STRIP2 STT3A STX3 STXBP6 SULF1 SUMF2 SURF4 SVEP1 SVIL SWAP70 SYBU SYDE2 SYNCRIP SYNE2 SYNGR2 SYNM SYPL1 SYT13 SYTL2 TACC1 TACR1 TAFA4 TAGLN TAGLN2 TAGLN3 TAP1 TAPBP TBC1D31 TBCK TBK1 TBX1 TCEAL7 TCEAL8 TCF12 TCF4 TCIM TCN2 TENT5B TENT5C TET2 TFAP2E TFDP2 TFE3 TFPI TFPI2 TGFB1I1 TGFB2 TGFBI TGFBR2 TGFBR3 TGIF1 TGS1 THBS1 THBS2 THBS4 THSD7A THY1 TIA1 TIGAR TIMP1 TIMP2 TINCR TIPARP TKT TKTL1 TLE3 TLL1 TLL2 TLN1 TLR4 TM9SF2 TMA7 TMBIM1 TMC6 TMCC3 TMED10 TMED3 TMED9 TMEFF2 TMEM131L TMEM14C TMEM178A TMEM184C TMEM200A TMEM200B TMEM214 TMEM260 TMEM263 TMEM39A TMEM50B TMEM9 TMEM9B TMOD3 TMT1A TMTC1 TMTC3 TNFRSF10A TNFRSF10B TNFRSF10C TNFRSF10D TNFRSF12A TNFRSF19 TNFRSF1A TNFRSF21 TNRC6C TNS1 TNS2 TOM1L1 TOP2A TOP2B TOR1AIP1 TOX TPBG TPD52 TPM1 TPM2 TPRG1 TRA2B TRABD2A TRAF5 TRAK2 TRAM1 TRAM2 TRDMT1 TRIL TRIM21 TRIM22 TRIM24 TRIM48 TRIM5 TRIM56 TRIM71 TRIP6 TRMT9B TRNP1 TRPC4 TSEN15 TSPAN18 TSPAN7 TSPO TTYH2 TUB TUBA1C TUBB6 TUNAR TVP23A TWIST1 TXN TXNDC15 TXNRD1 TYMS UBA5 UBASH3B UBC UBE2H UBE2Z UCHL1 UGCG UNC5C UNC93B1 USO1 USP25 USP28 USP53 UST UTRN VAMP3 VASN VAT1L VCAM1 VCL VEGFA VEGFC VEPH1 VGLL3 VIM VRK1 VXN WASF3 WDR1 WDR35 WDR72 WIPI1 WLS WNT2B WNT3 WNT3A WNT5A WNT7A WNT7B WNT9A WSB1 WSCD2 WWTR1 XBP1 XYLT1 YBX3 YPEL5 YWHAZ ZBED1 ZBTB10 ZBTB16 ZBTB18 ZBTB7B ZC3H12C ZC3HAV1 ZC3HAV1L ZCCHC24 ZDHHC11 ZDHHC5 ZEB1 ZFAND5 ZIC1 ZIC2 ZMAT1 ZMAT3 ZNF124 ZNF135 ZNF207 ZNF233 ZNF254 ZNF326 ZNF329 ZNF428 ZNF436 ZNF518A ZNF536 ZNF561 ZNF574 ZNF580 ZNF671 ZNF711 ZNF732 ZNF738 ZNF746 ZNF780B ZNF787 ZNF850 ZSCAN23 ZSWIM5 ZYX
Column: 41598_2023_37488_MOESM3_ESM.xlsx-F_Pb_ASDhnrnpu-Unnamed_8
Caption: significant changes in genes responding to Pb (69 genes, adj. p < 0.05, Table **S2**)  Supplementary Information 3

Genes (113): ACTA2 AK5 AKR1C2 ALAS1 AMOT ANKRD1 APLN ASPN ATP1A2 BAMBI C1orf54 CAMK2A CCN1 CD83 CFAP68 CLU CMBL COL17A1 COL8A1 COLGALT2 CPE CPT1A CTDSP1 DCN DIAPH3 DNAJB4 DNAJB9 EDIL3 EDN1 EPHA3 EPHA7 FECH FOSL2 FSTL5 FTH1 FTL GCLM GLIPR1 GLRA2 GNG3 GSR HDAC9 HHAT HINT1 HS6ST3 IFFO2 IKZF1 IL31RA KPNA1 LANCL1 LRP1B LTBP1 MAB21L2 MASP1 MCM7 ME1 MYLK NDUFA1 NDUFS5 NNMT NOP10 NPIPB4 NPY2R NQO1 NSG1 NSG2 NTNG1 NTRK3 NXPE3 PARM1 PCSK1 PDGFD PERP PIR PLXNA4 PODXL POLR2J2 POLR2J3 PRDX1 PRR16 PRR36 PTCH1 RPL37A RSPO3 SCG3 SCN2A SELENOP SESN1 SLC30A1 SLC7A11 SOD1 SOST SPP1 STAC STC2 STMN2 TAGLN TCF7 TERF2IP TMT1A TNFRSF10B TNFRSF10D TNN TPBG TRIM48 TRIM49B TRPM3 TXNRD1 TXNRD2 UCHL1 XYLT1 ZMAT3 ZNF32
Column: 41598_2023_37488_MOESM3_ESM.xlsx-G_Pb_ASDcask-Unnamed_8
Caption: significant changes in genes responding to Pb (69 genes, adj. p < 0.05, Table **S2**)  Supplementary Information 3

Genes (50): ABCA1 ABCC2 ACSL3 ACSL4 ACSS2 ALDOC BRI3 DHCR24 DHCR7 EBP ERG28 FABP3 FADS2 FDFT1 FLCN FNIP1 GALNT11 HIF1A HMGCR HMGCS1 HSD17B14 HSD17B7 IDI1 INSIG1 LONRF1 LPIN1 LSS MSMO1 MTFR1 MVK NEU1 NSDHL OSTM1 PANK3 PCYT2 PIP4P1 PMEL PNPLA3 RAB29 RCBTB1 SC5D SCD SELENOI SLC38A2 SPG21 SQLE STARD4 TCN2 UAP1L1 VPS26C
Column: 41598_2023_37488_MOESM3_ESM.xlsx-H_FH_Global-Unnamed_8
Caption: significant changes in genes responding to Pb (69 genes, adj. p < 0.05, Table **S2**)  Supplementary Information 3

Genes (71): ABCA1 ACAT2 ACLY ACSL1 ACSL3 ACSL4 ACSS2 ADRA1A APOE ATP6V1B2 BRI3 CYB5B DCT DHCR24 DHCR7 DIP2B EBP ERG28 FABP3 FDFT1 FDPS FLCN FNIP1 GPNMB HIF1A HMGCR HMGCS1 HS1BP3 HSD17B14 HSD17B7 ICAM1 IDI1 INSIG1 KLHL24 LDLR LONRF1 LSS MMAB MSMO1 MTFR1 MVK MYCBP NCR3LG1 NEU1 NNT NSDHL OSTM1 PANK3 PCYT2 PMEL PNPLA3 PPM1H PRUNE2 PTGDS QPRT RAB29 RENBP SC5D SCD SELENOI SLC38A2 SNX30 SPG21 SQLE STARD4 TCN2 TM7SF2 TMEM97 UAP1L1 USP32 WASHC5
Column: 41598_2023_37488_MOESM3_ESM.xlsx-I_FH_Non-ASD-Unnamed_8
Caption: significant changes in genes responding to Pb (69 genes, adj. p < 0.05, Table **S2**)  Supplementary Information 3

Genes (7): ACSL3 ACSS2 ATP6V1D PNPLA3 SCD SQLE VPS26C
Column: 41598_2023_37488_MOESM3_ESM.xlsx-J_FH_ASD-Unnamed_8
Caption: significant changes in genes responding to Pb (69 genes, adj. p < 0.05, Table **S2**)  Supplementary Information 3

Genes (46): ABCA1 ACAT2 ACLY ACSL4 ACSS2 ALDOC APOE ARHGEF9 DHCR24 DHCR7 EBP FABP3 FDFT1 FDPS FLCN GPNMB HMGCR HMGCS1 HSD17B7 ICAM1 INSIG1 LDLR LSS MEGF11 MMAB MTHFR MVD MVK NCR3LG1 NDUFAF8 NLRC5 NSDHL PCSK9 PDCD5 PMEL PNPLA3 PRUNE2 PTGDS QPRT RENBP SCD SSTR2 STARD4 TDRKH TINCR TMEM97
Column: 41598_2023_37488_MOESM3_ESM.xlsx-K_FH_CTRLmale-Unnamed_8
Caption: significant changes in genes responding to Pb (69 genes, adj. p < 0.05, Table **S2**)  Supplementary Information 3

Genes (101): ACAT2 ACSL3 ACSS2 ADRA1A APOE ARMC3 ATP1B3 ATP6V1B2 ATP6V1C1 ATP6V1E1 BRI3 C6orf118 CCDC170 CFAP43 CFAP45 CFAP90 CLTA CYB5B CYCS CYP27A1 DCT DHCR24 DHCR7 DNAJC6 DRC1 EBP ELOVL5 ELOVL6 ERG28 FABP3 FDFT1 FDPS FLCN FMN1 GLMP HLA-B HMGCR HMGCS1 HS1BP3 HSD17B14 HSD17B7 HYDIN ICAM1 IDI1 IGSF10 ILDR2 INSIG1 INSYN2A LAMP2 LDLR MAP1LC3C MEGF10 MFSD1 MMAB MSMO1 MTCH2 MVK MYCBP NEK5 NEU1 NPC2 NSDHL OAT OPTN OSTM1 PCDH19 PCYT2 PIP4P2 PMEL PNPLA3 PPM1H PRADC1 PRUNE2 PRXL2A QPRT RAB29 RAB3IL1 RASGRF2 RCBTB1 RENBP RNF14 SC5D SCD SELENOI SLC17A5 SLC2A3 SLC71A1 SNCA SNX16 SOX13 SQLE STARD4 STAT6 STX3 TCEAL7 TCF7L1 TCN2 TMEM97 TRAPPC3 TSPAN18 UAP1L1
Column: 41598_2023_37488_MOESM3_ESM.xlsx-L_FH_CTRLfemale-Unnamed_8
Caption: significant changes in genes responding to Pb (69 genes, adj. p < 0.05, Table **S2**)  Supplementary Information 3

Genes (37): ACSL3 ACSL4 ACSS2 ADAM11 CABP7 CARMIL3 COL8A1 CYB5B DHCR24 DHCR7 EBP FDFT1 FDPS FLCN HMGCR HMGCS1 HP HSD17B7 IDI1 INSIG1 LDLR LSS MMAB MSMO1 MVD MVK PKIB PMEL PNPLA3 PRXL2A RENBP SCD SLC6A15 SQLE STARD4 SYT4 TMEM97
Column: 41598_2023_37488_MOESM3_ESM.xlsx-M_FH_ASDhnrnpu-Unnamed_8
Caption: significant changes in genes responding to Pb (69 genes, adj. p < 0.05, Table **S2**)  Supplementary Information 3

Paper: PMC10310850
